Paper: PMC7808940
Gene lists read by software from the paper's tables and supplementary files (Rummagene). Names were converted to human gene symbols, whatever the organism studied; row order is not kept.

Column: 41388_2020_1528_MOESM3_ESM.xls-suppl_table_s6-Supplementary_table_S6_Upregulated_genes_in_cells_of_advanced_progressional_states
Caption: identified the genes upregulated in more advanced cells within the pseudotime trajectory (Supplementary Table **S6**)  Supplementary Table S6
Genes (40): ADGRF5, AGR3, APLP2, AQP3, CLDN3, COX6C, EEF1D, ELF3, ENY2, FOLR1, FOS, HLA-DRB5, HSP90AB1, JUN, LPCAT1, LY6E, MAL2, MGP, MUC1, NAPSA, NDUFB9, NPC2, PABPC1, PEBP4, PIGR, PLA2G1B, PPDPF, RNASE1, S100A13, SCGB3A2, SLC34A2, SLC39A4, SPINK1, TM4SF1, TXN, UQCRB, UQCRQ, VPS28, WSB1, ZFP36L1
